Source: Rummagene, which extracts columns of genes from supplementary tables. Genes are given as human symbols even where the study used another organism, and not in the table's order.

Genes (6): GLRX3, SLC12A2, ISCA1, SLC1A2, TYW1, ABCE1
Column: Table_2.xlsx-high_iron_response-Name
Caption: Click here for additional data file

Paper: PMC8662346
